Source: Rummagene, which extracts columns of genes from supplementary tables. Genes are given as human symbols even where the study used another organism, and not in the table's order.

Genes (10): F2 F5 F9 F10 F8 F12 F7 F3 ATP5PF F11
Column: 41598_2024_Article_73196.nxml-Table_5-Label; 41598_2024_Article_73196.nxml-Table_5-mRMR; 41598_2024_Article_73196.nxml-Table_5-GI; 41598_2024_Article_73196.nxml-Table_5-Unnamed_6; 41598_2024_Article_73196.nxml-Table_5-Unnamed_8

Paper: PMC11461500
